Paper: PMC9319696
Source: Rummagene, which extracts columns of genes from supplementary tables. Genes are given as human symbols even where the study used another organism, and not in the table's order.

Column: jcm-11-04246.nxml--Unnamed_0
Caption: FLG, SPINK7, and IVL mRNA were significantly downregulated in EoE patients compared to controls (**Table 2**)  Gene expression in biopsy samples from controls and EoE patients before and after treatmentPreIL-13CAPN14CCL26FLGSPINK7IVL
Genes (6): CAPN14 CCL26 FLG IL13 IVL SPINK7
